Paper: PMC13676739
Gene lists read by software from the paper's tables and supplementary files (Rummagene). Names were converted to human gene symbols, whatever the organism studied; row order is not kept.

Column: v1.xml-Table_2-Gene_name
Genes (7): FAM3C, FBLN2, QSOX1, RNF149, SLAMF8, SORT1, TNFRSF10A

Column: v1.xml-Table_3-Classificationa
Genes (16): CD38, EDN1, FAM3C, FBLN2, HGF, IL6ST, MAD1L1, MAMDC2, NOTCH3, NRP2, QSOX1, RNF149, SLAMF8, SORT1, SPINT1, UMOD

Column: mmc2.xlsx-Table_S2-Table_S2_Results_of_multivariate_Cox_analysis_for_the_398_proteins_associated_with_PAH; mmc2.xlsx-Table_S3-Table_S3_Results_of_multivariate_competing_risk_models_for_the_398_proteins_associated_with_PAH; mmc2.xlsx-Table_S4-Table_S4_Results_of_multivariate_Cox_analysis_after_multiple_imputation_for_the_398_proteins_associated_with_PAH
Genes (395): ACP5, ACTA2, ACVRL1, ADA2, ADAM12, ADAM9, ADAMTS15, ADAMTSL2, ADGRG1, ADIPOQ, ADM, AGER, AGR2, AGRN, AHNAK, AMIGO2, ANGPT2, ANGPTL4, AOC3, APCS, APOM, AREG, ASAH2, ATRAID, B2M, B3GNT7, BAMBI, BCAM, BCAN, BCAT1, BCHE, BMP10, BMPER, BOC, BRK1, BST2, BTN3A2, C1QA, C1QTNF5, C7, CALB2, CCDC80, CCL14, CCL15, CCL17, CCL18, CCL20, CCL21, CCL3, CCL7, CCN3, CCN4, CD248, CD27, CD274, CD276, CD300A, CD300C, CD300E, CD302, CD38, CD4, CD59, CD72, CD74, CD79B, CD80, CD83, CD93, CD99, CD99L2, CDCP1, CDH2, CDH6, CFD, CFP, CHCHD10, CHGA, CHRDL1, CILP, CKAP4, CKB, CLEC14A, CLSTN2, CLSTN3, CNTN4, COL15A1, COL18A1, COL1A1, COL24A1, COL4A1, COL5A1, COL6A3, COLEC12, CPXM2, CRIM1, CRIP2, CSF1, CSPG4, CST3, CSTB, CTHRC1, CTSB, CTSL, CX3CL1, CXCL10, CXCL11, CXCL13, CXCL17, DCTPP1, DDR1, DKK3, DLL1, DNER, DPY30, DSC2, DTNB, DTX3, EDA2R, EDAR, EDN1, EFCAB14, EFEMP1, EFHD1, EFNA1, EFNA4, EGFL7, EGFLAM, EGFR, ELN, ENAH, ENG, ENPP2, ENTPD6, EPHA2, EPHB4, EPO, EPS8L2, ERMAP, ESAM, ESM1, F10, F7, FABP1, FABP3, FABP4, FAM3C, FBLN2, FCER2, FDX1, FGF23, FGFBP3, FGL1, FLRT2, FLT3LG, FST, FSTL1, FSTL3, GALNT5, GBP1, GDF15, GFRA1, GGT1, GGT5, GIMAP7, GIPC2, GM2A, GOLM2, GRN, GRPEL1, HAVCR1, HAVCR2, HEPH, HGF, HLA-E, HRC, HSPB6, HSPG2, ICAM1, ICAM2, IFI30, IGF1R, IGFBP1, IGFBP2, IGFBP4, IGFBP7, IGFBPL1, IGSF3, IL15, IL18BP, IL18R1, IL1R1, IL2RA, IL33R, IL6, IL6ST, INHBB, ITGA5, ITGB1, ITGB6, ITGBL1, JAM2, KIF1C, KLK10, KLK14, KLK4, KRT19, LAG3, LAIR1, LAMA4, LAMB1, LAMP3, LAYN, LEFTY2, LGALS1, LGALS4, LGALS9, LILRB4, LMNB1, LMNB2, LMOD1, LRTM2, LTBP2, LTBP3, LTBR, LY6D, LY9, LY96, MAD1L1, MAMDC2, MATN2, MB, MCAM, MDK, MEP1A, MFAP4, MMP7, MSR1, MYBPC1, MYL3, MZB1, NCAN, NCR3LG1, NFASC, NME3, NOS1, NOTCH3, NPC2, NPDC1, NPL, NPPB, NRCAM, NRP1, NRP2, NT5C1A, NT5E, NTF3, NXPH3, OCLN, OGN, OMD, OSMR, PALM, PALM2AKAP2, PAM, PCDH17, PCDHB15, PDGFRA, PENK, PGF, PHLDB1, PHOSPHO1, PIGR, PIK3IP1, PILRA, PKD1, PLA2G15, PLA2G2A, PLAU, PLAUR, PLXDC2, POLR2F, PON3, POSTN, PRG2, PROC, PROS1, PRTG, PSAP, PSIP1, PTGDS, PTN, QSOX1, RBFOX3, RBP2, RBP7, REG1A, REG1B, REG3A, RELT, RNASE1, RNASE4, RNASE6, RNASET2, RNF149, ROBO1, ROBO2, RSPO1, RSPO3, S100A3, SCARA5, SCARB2, SCARF2, SCRG1, SDC1, SDC4, SEL1L, SELENOP, SEMA7A, SEPTIN8, SERPINA11, SERPINA3, SERPIND1, SETMAR, SEZ6L2, SFRP1, SFTPA2, SFTPD, SHISA5, SIGLEC1, SIGLEC10, SIGLEC8, SIL1, SLAMF8, SMOC1, SOD3, SORCS2, SORT1, SPINK1, SPINT1, SPON1, SPON2, SPP1, SRPX, ST6GAL1, STC1, STC2, SWAP70, TCOF1, TFF1, TFF2, TFF3, TFPI2, TFRC, TGFB1, THBS2, THBS4, THY1, TIMP1, TIMP2, TIMP4, TMSB10, TNC, TNFRSF10A, TNFRSF10B, TNFRSF11A, TNFRSF11B, TNFRSF12A, TNFRSF13B, TNFRSF17, TNFRSF19, TNFRSF1A, TNFRSF1B, TNFRSF4, TNFRSF6B, TNFRSF8, TNFRSF9, TNFSF13B, TNN, TNNI3, ULBP2, UMOD, UXS1, VCAM1, VEGFA, VEGFB, VEGFD, VSIG4, VWF, WARS1, WFDC2, WIF1, XCL1, YAP1, ZBTB17

Column: mmc2.xlsx-Table_S5-Unnamed_1
Genes (325): ACP5, ACTA2, ACVRL1, ADA2, ADAM12, ADAM9, ADAMTS15, ADAMTSL2, ADGRG1, ADIPOQ, AGER, AGR2, AHNAK, AMIGO2, ANGPT2, ANGPTL4, AOC3, APCS, APOM, AREG, ASAH2, ATRAID, B3GNT7, BCAM, BCAN, BCAT1, BCHE, BMP10, BMPER, BOC, BST2, BTN3A2, C1QA, C1QTNF5, C7, CCDC80, CCL14, CCL15, CCL17, CCL18, CCL20, CCL21, CCL3, CCL7, CCN3, CCN4, CD248, CD27, CD274, CD276, CD300A, CD300C, CD300E, CD302, CD38, CD4, CD59, CD72, CD79B, CD80, CD83, CDCP1, CDH2, CDH6, CHCHD10, CHGA, CILP, CKAP4, CLEC14A, CLSTN2, CLSTN3, CNTN4, COL15A1, COL18A1, COL24A1, COL4A1, COL5A1, COL6A3, CPXM2, CRIM1, CRIP2, CSF1, CSPG4, CST3, CSTB, CTHRC1, CTSB, CTSL, CX3CL1, CXCL10, CXCL11, CXCL13, CXCL17, DCTPP1, DDR1, DKK3, DLL1, DNER, DPY30, DSC2, DTX3, EDAR, EDN1, EFCAB14, EFEMP1, EFHD1, EFNA1, EGFL7, EGFLAM, EGFR, ELN, ENAH, ENG, ENPP2, ENTPD6, EPHA2, EPHB4, EPO, ERMAP, ESAM, ESM1, F10, F7, FABP1, FABP3, FAM3C, FBLN2, FCER2, FGF23, FGFBP3, FGL1, FLRT2, FST, FSTL1, GALNT5, GBP1, GDF15, GFRA1, GGT1, GGT5, GIMAP7, GIPC2, GM2A, GRN, HAVCR1, HAVCR2, HGF, HLA-E, HRC, HSPG2, ICAM2, IFI30, IGF1R, IGFBP7, IGFBPL1, IGSF3, IL18BP, IL18R1, IL1R1, IL2RA, IL33R, IL6ST, INHBB, ITGB6, ITGBL1, JAM2, KLK10, KLK14, KLK4, KRT19, LAG3, LAIR1, LAMA4, LAMB1, LAMP3, LAYN, LEFTY2, LGALS1, LGALS4, LGALS9, LILRB4, LMOD1, LRTM2, LTBP2, LTBP3, LTBR, LY6D, LY9, LY96, MAD1L1, MAMDC2, MATN2, MCAM, MDK, MEP1A, MFAP4, MMP7, MSR1, MZB1, NCAN, NCR3LG1, NFASC, NME3, NOS1, NOTCH3, NPC2, NPL, NPPB, NRCAM, NRP1, NRP2, NT5E, NTF3, NXPH3, OCLN, OGN, OMD, OSMR, PAM, PCDH17, PCDHB15, PDGFRA, PENK, PGF, PIGR, PIK3IP1, PKD1, PLA2G15, PLA2G2A, PLAU, PLAUR, PLXDC2, PON3, POSTN, PRG2, PROC, PROS1, PRTG, PSAP, PTGDS, PTN, QSOX1, REG1A, REG1B, REG3A, RELT, RNASE1, RNASE4, RNASE6, RNASET2, RNF149, ROBO1, ROBO2, RSPO1, RSPO3, SCARA5, SCARB2, SCARF2, SCRG1, SDC1, SDC4, SEL1L, SELENOP, SEMA7A, SEPTIN8, SERPINA11, SERPINA3, SERPIND1, SETMAR, SEZ6L2, SFRP1, SFTPA2, SFTPD, SHISA5, SIGLEC1, SIGLEC10, SIGLEC8, SLAMF8, SMOC1, SOD3, SORCS2, SORT1, SPINK1, SPINT1, SPON1, SPP1, ST6GAL1, STC2, TFF1, TFF2, TFF3, TFPI2, TFRC, TGFB1, THBS2, THBS4, THY1, TIMP2, TIMP4, TNC, TNFRSF10A, TNFRSF10B, TNFRSF11A, TNFRSF11B, TNFRSF12A, TNFRSF13B, TNFRSF17, TNFRSF19, TNFRSF1B, TNFRSF6B, TNFRSF8, TNFRSF9, TNFSF13B, TNN, ULBP2, UMOD, UXS1, VCAM1, VEGFA, VEGFB, VWF, WFDC2, WIF1, XCL1, YAP1

Column: mmc2.xlsx-Tabl_S6-Table_S6_Results_of_significant_proteins_identified_by_pQTLs_Mendelian_Randomization_analysis
Genes (21): AOC3, CD38, EDN1, FAM3C, FBLN2, HGF, IL6ST, ITGBL1, MAD1L1, MAMDC2, NOTCH3, NPPB, NRP2, QSOX1, RNF149, SLAMF8, SORT1, SPINT1, TNFRSF10A, TNFRSF6B, UMOD

Column: mmc2.xlsx-Table_S7-Table_S7_Results_of_horizontal_pleiotropy_and_heterogeneity_tests_for_proteins_with_significant_associations
Genes (19): AOC3, CD38, EDN1, FAM3C, FBLN2, HGF, IL6ST, MAD1L1, MAMDC2, NOTCH3, NPPB, NRP2, QSOX1, RNF149, SLAMF8, SORT1, SPINT1, TNFRSF10A, UMOD

Column: mmc2.xlsx-Table_S8-Table_S8_Results_of_Summary-data-based_Mendelian_Randomization_SMR_analysis
Genes (15): CD38, EDN1, FAM3C, FBLN2, HGF, IL6ST, MAD1L1, MAMDC2, NRP2, QSOX1, RNF149, SLAMF8, SORT1, SPINT1, TNFRSF10A

Column: mmc2.xlsx-Table_S9-Table_S9_Potential_gene-drug_interactions_for_druggable_targets_identified_in_the_Drug-Gene_Interaction_Database_DGIdb
Genes (10): AOC3, CD38, EDN1, FBLN2, HGF, IL6ST, NOTCH3, SPINT1, TNFRSF10A, UMOD
